Paper: PMC3958738
Gene lists read by software from the paper's tables and supplementary files (Rummagene). Names were converted to human gene symbols, whatever the organism studied; row order is not kept.

Column: main.nxml--Unnamed_1
Caption: Human ESCs and mouse EpiSCs share a number of similar phenotypes as shown in **Table 1**  The characters of mouse EpiSCs and mouse, human and CM ESCsLIFbFGFTGFβ/activinNANOGOCT3/4T (brachyury)CER1EOMESFOXA2GATA6SOX17
Genes (7): NANOG, LIF, GATA6, EOMES, FOXA2, SOX17, CER1
